Paper: PMC6411878
Source: Rummagene, which extracts columns of genes from supplementary tables. Genes are given as human symbols even where the study used another organism, and not in the table's order.

Column: 41419_2019_1463_MOESM1_ESM.xlsx-p53-targets-Unnamed_2
Caption: focused on genes targeted by p534,8. The primers used are listed in Supplementary Table **S1**  Real time PCR primers
Genes (55): BAX, CHAC1, GDF15, FAS, DDIT3, CCNE2, DRAM1, BTG2, GLS2, FBXW7, SESN2, RPS27L, DNAI3, FERMT1, RB1, TRIML2, TRIAP1, ANK1, LRP1, VCAN, ACTA2, CCNK, ARID5B, PCDHB14, ORAI3, GPT2, ACER2, PRDM1, TNFRSF10B, ABHD4, PLK3, CAV1, MDM2, BMP6, CMBL, GADD45A, BCAT1, DUSP1, TAP1, PANK1, SULF2, ZMAT3, PERP, PLK2, SFN, PROCR, SCN3B, TGFA, AIFM2, TM7SF2, GPR87, SESN1, FUCA1, CASTOR2, APAF1
